Gene lists read by software from the paper's tables and supplementary files (Rummagene). Names were converted to human gene symbols, whatever the organism studied; row order is not kept.

Genes (6): ALOX5, BTG1, HIPK2, IFI44L, LRP1, WNT7B
Column: cancers-14-06014.nxml--Name
Caption: hand-picked several genes that were reported to be involved in cellular response to doxorubicin (**Table 3**)  List of genes reported to exhibit synergy with doxorubicin in either AML or other cancer cell linesAGPAT9ALOX5BTG1HIPK2IFI44LLRP1WNT7B

Paper: PMC9737972
